Paper: PMC6334395
Gene lists read by software from the paper's tables and supplementary files (Rummagene). Names were converted to human gene symbols, whatever the organism studied; row order is not kept.

Column: 13040_2018_Article_190.nxml--Gene
Caption: Results are summarized within Table 2 and for UC4 further in Fig. **3**  Top ten mutated genes within pediatric glioma samples from data amongst several web resources (PedcBioPortal, cBioPortal, ICGC Data Portal, Pecan)BRAFTP53KIAA1549H3F3AATRXIDH1CDR2PIK3CANF1C17ORF47
Genes (9): ATRX, BRAF, CDR2, H3-3A, IDH1, KIAA1549, NF1, PIK3CA, TP53
